Paper: PMC9036134 (part 1 of 32)
Gene lists read by software from the paper's tables and supplementary files (Rummagene). Names were converted to human gene symbols, whatever the organism studied; row order is not kept.

Column: mmc2.xlsx-TableS1-Table_S1_Female_ferrets_Differentially_expression_genes_Related_to_Figure_2
Caption: uninfected controls. Among different sets of DEGs identified over time in females and males (**Tables S1**)  Table S1. Female ferrets: Differentially expression genes, related to Figure 2
Genes (1797): A3GALT2, A4GNT, AADACL2, AADACL4, AASS, ABCA9, ABCB5, ABCD2, ABRA, ABTB3, ACAA2, ACADL, ACCSL, ACER1, ACER3, ACMSD, ACP3, ACP4, ACSM1, ACSM5, ACTA1, ACTG2, ADAD2, ADAM20, ADAM23, ADAM30, ADAMDEC1, ADAMTS15, ADAMTS16, ADAMTS19, ADAMTS20, ADAMTS3, ADAMTS5, ADAMTS7, ADAMTS8, ADAMTSL2, ADCY5, ADCY8, ADGRA1, ADGRB3, ADGRF4, ADGRG1, ADGRG2, ADGRG3, ADGRG4, ADM, ADORA1, ADRA2A, ADRA2B, AFM, AFP, AGBL1, AGMO, AGR2, AGTR1, AGTR2, AK5, AKAP4, AKR1D1, ALDH1B1, ALDH1L1, ALDH8A1, ALK, ALOX12B, ALOX15B, ALOX5, AMBN, AMELX, AMTN, ANGPT1, ANGPTL3, ANGPTL8, ANHX, ANKEF1, ANKRD1, ANKRD33, ANKRD60, ANO1, ANO2, ANO3, ANO4, ANO5, ANXA10, ANXA3, AOC1, AOX1, AP3B2, AP4S1, AP5M1, APOA4, APOA5, APOB, APOBEC2, APOC3, APOD, AQP2, AQP4, AQP5, AQP6, ARHGAP11A, ARHGAP36, ARL13A, ARL14EPL, ARL5B, ARPP19, ARPP21, ARR3, ARSH, ART1, ART3, ARTN, ASB4, ASB5, ASGR1, ASIC2, ASIC5, ASIP, ASPDH, ASPN, ASTL, ASTN1, ASXL3, ATCAY, ATF7IP2, ATP12A, ATP13A4, ATP1A2, ATP1B2, ATP2B2, ATP4A, ATP6V1B1, ATP6V1E2, ATP9A, AWAT1, B3GALT5, B3GALT9, B3GAT1, B4GALNT1, BANF2, BARHL1, BARX1, BBOX1, BCAN, BCHE, BCL2, BDH1, BDKRB1, BDNF, BEAN1, BEGAIN, BEST3, BFSP1, BHMT, BICC1, BIRC7, BMP10, BMP5, BNC1, BOC, BPIFA1, BPIFA3, BPIFB1, BPIFB4, BRDT, BRINP1, BRINP3, BSND, BTBD16, BTC, C10orf71, C11orf87, C14orf39, C15orf61, C16orf78, C16orf86, C17orf78, C18orf54, C19orf67, C1D, C1QL4, C1QTNF1, C1QTNF2, C1QTNF7, C1S, C22orf23, C2CD4C, C2orf80, C3, C4orf51, C6, C6orf118, C6orf58, C8B, C8orf34, C8orf48, C9orf152, C9orf50, CA1, CA10, CA14, CA3, CA4, CACNA1E, CACNA1S, CACNG4, CACNG7, CACNG8, CALB1, CALCB, CALHM3, CALHM5, CALML5, CALN1, CAMK2N2, CAND2, CAPN13, CAPN9, CARTPT, CASP14, CASQ1, CATSPER1, CATSPER4, CATSPERB, CAV3, CAVIN1, CAVIN4, CBFA2T3, CBLL1, CBLN4, CC2D2A, CCBE1, CCDC175, CCDC178, CCDC38, CCDC42, CCDC60, CCDC68, CCIN, CCL13, CCL19, CCL2, CCL20, CCL7, CCN2, CCN4, CCN5, CCR10, CCS, CD109, CD177, CD180, CD207, CD36, CDCA7, CDCP1, CDH10, CDH13, CDH15, CDH18, CDH19, CDH22, CDH4, CDH6, CDH7, CDH8, CDH9, CDK15, CDKL1, CDNF, CDS1, CDSN, CEBPE, CELF4, CELF5, CENPK, CERKL, CERS3, CES3, CES5A, CFAP107, CFAP144, CFAP161, CFAP221, CFAP65, CFAP77, CH25H, CHADL, CHAT, CHI3L1, CHIT1, CHRD, CHRM1, CHRM2, CHRNA1, CHRNA2, CHRNA6, CHRNB2, CHRNB3, CHRNB4, CHRND, CHST4, CHST8, CHSY3, CIB4, CIDEC, CILP2, CIMAP1A, CIMAP1C, CIMIP1, CIMIP2C, CIMIP4, CIMIP6, CIMIP7, CKAP4, CLCA4, CLDN10, CLDN16, CLDN18, CLDN2, CLDN20, CLDN3, CLDN8, CLDN9, CLEC14A, CLEC3A, CLIC5, CLRN2, CLUL1, CLVS2, CLXN, CMKLR2, CMTM8, CNFN, CNGA1, CNGA2, CNGA4, CNGB3, CNIH1, CNKSR2, CNR1, CNRIP1, CNTN2, CNTN3, CNTN6, COBL, COL11A1, COL12A1, COL19A1, COL22A1, COL24A1, COL25A1, COL26A1, COL4A5, COL4A6, COL6A3, COL6A5, COL8A1, COL9A1, COLEC10, COLEC12, COX7B2, CP, CPA1, CPA3, CPA6, CPB1, CPE, CPNE4, CPNE6, CPS1, CPSF4L, CPXM2, CRABP1, CRABP2, CRB2, CREB3L3, CREG2, CRH, CRIPTO, CRISP3, CRNN, CROCC2, CRYBA2, CRYBB3, CSDC2, CSMD3, CSRP3, CTRC, CTXN1, CUEDC1, CXorf58, CYGB, CYP1B1, CYP24A1, CYP2S1, CYP2W1, CYP4X1, CYP7B1, CYP8B1, CYTL1, DAB1, DAO, DAW1, DBH, DBX2, DCC, DCDC2, DCDC2C, DCHS1, DCHS2, DCK, DCT, DCUN1D1, DCX, DDAH1, DDI1, DDIT4L, DDX4, DEFB123, DEGS2, DEMA1, DENND6A, DEPDC1, DGAT2L6, DGKB, DHRS2, DHRS7C, DIRAS1, DISP3, DKK2, DKK4, DLGAP2, DLGAP5, DLK1, DLX2, DLX4, DLX5, DLX6, DMBX1, DMGDH, DMP1, DMRT2, DMRTA1, DMRTA2, DNA2, DNAAF19, DNAAF6, DNAH8, DNAI1, DNAI2, DNAJB14, DNAJB9, DNAJC22, DNALI1, DOK4, DOK6, DOK7, DORIP1, DPEP3, DPP10, DPP6, DPY19L2, DPY19L4, DPYSL4, DRAXIN, DRC11, DRC11L, DRC12, DRC2, DRD1, DRD3, DRGX, DSC2, DSC3, DSG1, DSG3, DSG4, DTWD1, DUOX1, DUOXA1, DUOXA2, DUSP9, DYDC1, DYDC2, DYNLT4, DYNLT5, EAF2, EBF2, EBPL, ECEL1, ECT2, EDIL3, EDN2, EDNRB, EFCAB10, EFCAB6, EFEMP1, EFHD1, EFR3B, EGFLAM, EGFR, EGR1, EGR4, EIF1B, ELAVL2, ELAVL3, ELAVL4, EMCN, EMID1, EMILIN3, EMP2, EMX1, EMX2, EN2, ENAM, ENO4, ENPEP, ENPP7, ENTPD3, ENTREP1, ENTREP2, EPB41L4B, EPGN, EPHA3, EPHA4, EPHA5, EPHA6, EPHA7, EPHB1, EPX, EPYC, EQTN, ERBB3, ERC2, EREG, ERFE, ERG, ESRRB, ESRRG, ETNPPL, EVC, EVC2, EXOC1L, EXPH5, EYA1, EYA4, F11, F3, FA2H, FABP7, FAIM2, FAM110D, FAM124A, FAM135B, FAM163B, FAM169A, FAM177B, FAM180A, FAM184B, FAM194C, FAM216B, FAM217A, FAM3D, FAM50B, FAM78B, FAM81B, FANK1, FASTKD1, FAT4, FAXC, FBP2, FBXO16, FBXO39, FCER1G, FFAR4, FGA, FGB, FGF1, FGF14, FGF16, FGF20, FGF22, FGF5, FGFBP3, FGG, FHL5, FIGLA, FIGN, FIGNL2, FKBP10, FKBP6, FLRT2, FLRT3, FMO1, FMO3, FMOD, FNDC11, FOSB, FOXA1, FOXA2, FOXA3, FOXB1, FOXC2, FOXF1, FOXF2, FOXG1, FOXI1, FOXI2, FOXJ1, FOXL1, FOXN1, FOXN2, FOXN4, FOXO6, FOXQ1, FPR2, FRMD3, FRMPD1, FRMPD2, FRRS1L, FRZB, FSHR, FYB2, FZD2, G6PC1, GABRA1, GABRA3, GABRB1, GABRB2, GABRB3, GABRE, GABRG2, GABRP, GABRR1, GABRR2, GAL3ST1, GAL3ST3, GALNT14, GALNT16, GALNT17, GAP43, GARIN1B, GARIN2, GAST, GATA4, GBA3, GC, GDAP1, GDF10, GDF5, GDF6, GDF7, GFAP, GFRA2, GFRA4, GFY, GHITM, GHR, GHRHR, GHSR, GJA3, GJB1, GJB2, GJB5, GJB6, GKN1, GKN2, GLB1L, GLI2, GLIPR1L2, GLIS3, GLP2R, GLRB, GLT8D2, GNAT3, GNG8, GOLT1B, GP5, GPC1, GPR142, GPR149, GPR150, GPR151, GPR158, GPR160, GPR173, GPR18, GPR20, GPR37L1, GPR45, GPR63, GPR82, GPR83, GPR85, GPRC5D, GPRC6A, GPT2, GPX6, GPX8, GREM1, GREM2, GRHL3, GRIA1, GRIA2, GRID1, GRID2, GRIK2, GRIK3, GRIN1, GRIN2A, GRIN2C, GRIN3A, GRM3, GRM5, GRM6, GRM7, GRM8, GRP, GSC, GSG1, GSX2, GUCA1B, GUCY1A2, GUCY2D, GYG2, GZMA, HABP2, HACD1, HACD2, HAND1, HAND2, HAO1, HAPLN3, HAS2, HCN2, HCN4, HCRTR2, HDIP1, HEBP2, HEPACAM, HES2, HES3, HFM1, HGFAC, HHIP, HHIPL2, HHLA1, HK3, HLA-DPA1, HMCN2, HMGCLL1, HMGCS2, HMX2, HMX3, HNF4A, HNF4G, HORMAD2, HOXA2, HOXA4, HOXB2, HOXB8, HOXC5, HOXC9, HOXD3, HOXD4, HOXD9, HPGD, HPGDS, HPSE2, HS3ST5, HSD17B14, HSD17B2, HSD17B3, HSPA12A, HSPB3, HSPB7, HSPB8, HTR1B, HTR1E, HTR1F, HTR4, HTRA1, HTRA3, HYAL4, IAPP, IFNB1, IFNE, IFNG, IFNK, IGF2BP2, IGFALS, IGFBP2, IGFBP5, IGSF21, IGSF9B, IHH, IHO1, IL13RA2, IL17A, IL17B, IL17C, IL1RAPL1, IL20, IL21, IL22, IL22RA2, IL31RA, IL33, IL36R, IL38, IL4, IL9, IL9R, IMMP1L, IMPG1, INA, INAVA, INHBA, INSM2, INSYN2A, IQCF2, IRGC, IRS4, IRX1, IRX2, IRX3, IRX4, IRX5, IRX6, ISL1, ISL2, ITGA11, ITGA3, ITGB6, ITGBL1, ITIH3, ITIH5, ITPRID1, IYD, IZUMO1R, JAKMIP2, JDP2, JHY, JPH4, KATNAL2, KAZN, KBTBD13, KBTBD7, KCNA1, KCNA4, KCNA5, KCNA6, KCNC1, KCNC2, KCNC4, KCND2, KCND3, KCNE4, KCNG1, KCNH5, KCNH6, KCNH7, KCNH8, KCNIP1, KCNIP4, KCNJ3, KCNJ4, KCNJ8, KCNK1, KCNK10, KCNK16, KCNK17, KCNK3, KCNK4, KCNK9, KCNQ3, KCNT2, KCNU1, KDM4D, KERA, KHDRBS2, KIAA0408, KIAA1614, KIAA1755, KIF6, KIRREL2, KLF8, KLHDC7A, KLHDC8A, KLHL13, KLHL23, KLHL30, KLHL33, KLHL34, KLHL4, KLK11, KLK4, KLK6, KNDC1, KNG1, KRAS, KREMEN2, KRT16, KRT24, KRT32, KRT35, KRT36, KRT4, KRT72, KRT77, KRT79, KRT82, KRT84, KRT85, LALBA, LAMA5, LAMC2, LAMC3, LBP, LCN1, LCN15, LCN2, LDLRAD1, LEP, LEPROT, LGI1, LGI2, LGI4, LGR6, LHCGR, LHFPL1, LHFPL5, LHX1, LHX2, LHX6, LIM2, LINGO1, LINGO2, LIPC, LIPI, LMNTD1, LMO1, LMO3, LMOD1, LMOD2, LMX1A, LNP1, LNX1, LOX, LOXL1, LRAT, LRATD1, LRCH2, LRFN5, LRIG1, LRP1B, LRRC10B, LRRC14B, LRRC15, LRRC17, LRRC19, LRRC26, LRRC38, LRRC39, LRRC49, LRRC4C, LRRC53, LRRC7, LRRC74A, LRRIQ3, LRRIQ4, LRRTM1, LRRTM3, LRRTM4, LRTM1, LSAMP, LTB4R, LTF, LUM, LY96, LYG1, LYG2, LYNX1, LYPD6, LZTS1, MACC1, MAFB, MAGEL2, MAL, MAL2, MALL, MALRD1, MANEA, MAP1LC3C, MAP3K19, MAPK10, MARVELD3, MAT1A, MATN1, MCHR1, MDFI, MDGA2, MEGF10, MEIG1, MEIOB, MEIS2, MEX3B, MFAP5, MID1, MIGA1, MINAR1, MINDY4B, MIOX, MIPOL1, MITD1, MKX, MLIP, MLPH, MMD2, MME, MMP15, MMP16, MMP21, MMP23B, MMP24, MMP8, MNS1, MOB1B, MOB4, MPPED1, MRAP2, MRGPRD, MRGPRG, MRO, MROH2B, MROH9, MS4A2, MSGN1, MSH4, MSI1, MST1R, MSX2, MT4, MTCL1, MTHFD2L, MTUS2, MUC15, MUSK, MXRA5, MYH1, MYH13, MYH8, MYMK, MYO3B, MYO7B, MYOCD, MYPN, MYT1L, NAALADL2, NALCN, NANOS3, NAV3, NCKAP5, NDNF, NDP, NDST3, NDST4, NECAB1, NECTIN4, NEFL, NELL1, NEURL1, NEURL1B, NEUROD1, NFATC4, NFIB, NGF, NHSL2, NID2, NINJ2, NIPAL2, NKAIN1, NKAIN2, NKX2-1, NKX2-2, NKX2-5, NKX2-8, NKX6-1, NLGN1, NLGN2, NLRP13, NNMT, NOBOX, NODAL, NOL4, NOS1, NOVA1, NOVA2, NOX4, NOX5, NPAS3, NPFFR1, NPFFR2, NPHS1, NPPA, NPPB, NPR3, NPTX2, NPY, NPY2R, NPY5R, NR0B1, NR1H4, NR2F2, NR5A2, NRCAM, NRG1, NRIP3, NRK, NRN1, NRSN1, NRSN2, NSG2, NSUN7, NT5C1A, NT5C3A, NTF3, NTN3, NTNG1, NTRK2, NTRK3, NWD1, NWD2, NXN, NYAP2, OCA2, ODF1, OGN, OLFM4, OLFML1, OPCML, OPN5, OPRK1, OPTC, OR11H4, OR11H7, OR1G1, OR1J1, OR1K1, OR2T27, OR3A1, OR4B1, OR4D9, OR51B2, OR52E4, OR5AP2, OR5AU1, OR5B21, OR6Q1, OR7C2, ORC4, OTC, OTOL1, OTOP3, OTP, OTUD6A, OTX1, OTX2, OVCH2, OVOL1, OVOL2, OVOL3, OXGR1, OXTR, P2RX6, P2RY12, P3H2, PADI4, PAK5, PALMD, PAMR1, PAPPA, PAPPA2, PAX1, PAX3, PAX6, PAX7, PAX9, PBK, PBLD, PCDH10, PCDH17, PCDH8, PCDH9, PCK1, PCP2, PCP4, PDE10A, PDE1A, PDE1C, PDE2A, PDE6A, PDE6B, PDE6C, PDE7B, PDGFRA, PDILT, PDYN, PDZRN4, PERP, PFKFB4, PGBD5, PGC, PGLYRP1, PGR, PHACTR3, PHF21B, PHYHIPL, PI15, PI3, PIERCE1, PIF1, PIGF, PIMREG, PIP, PIP4P2, PITX1, PITX2, PITX3, PIWIL1, PIWIL3, PKDCC, PKP1, PLA2G1B, PLA2G2C, PLA2G2D, PLA2G2E, PLA2G4D, PLA2G4E, PLAC1, PLAC8L1, PLAC9, PLCH1, PLCH2, PLCXD3, PLD5, PLIN5, PLK2, PLLP, PLOD2, PLP1, PLPP2, PLPP4, PLPPR1, PLPPR4, PMP2, PNLIPRP1, PNLIPRP3, POF1B, PON1, POPDC1, POU2AF2, POU3F2, POU6F2, PPP1R17, PPP1R1A, PPP1R1C, PPP1R36, PPP1R3A, PPP1R3C, PPP2CB, PPP2R2B, PPY, PRDM16, PRDM5, PRDM6, PRELP, PRICKLE2, PRIMA1, PRKAA2, PRKAG3, PRKG2, PRL, PRLHR, PRLR, PRND, PROC, PROK1, PROKR1, PROKR2, PROM2, PRR11, PRR16, PRRG3, PRRG4, PRRX1, PRSS16, PRSS35, PRSS38, PRSS48, PRTFDC1, PRTG, PRUNE2, PRXL2C, PSD3, PSKH2, PSMA8, PSMB11, PTGFR, PTGIS, PTH1R, PTH2R, PTPN20, PTPN3, PTPRG, PTX3, PWWP3B, QRFPR, RAB17, RAB25, RAB8B, RAD51AP2, RADX, RALYL, RAMP3, RAPGEFL1, RASD2, RASGRF1, RASSF10, RASSF6, RAX, RBBP8NL, RBFOX1, RBM38, RBM44, REEP3, RELN, REN, RERG, RERGL, RFC4, RFLNB, RFX4, RFX6, RFX8, RGL3, RGMA, RGS13, RGS18, RGS4, RGS5, RGS7, RGS9BP, RGSL1, RHAG, RHBG, RHOB, RIMBP2, RIMS1, RIMS2, RIOK3, RIPK4, RIPPLY1, RIT2, RMDN1, RNF128, RNF138, RNF180, RNF182, RNF222, ROBO2, ROBO3, RP1, RPS6KA6, RSPO1, RSPO3, RSPO4, RTBDN, RTL4, RTN1, RTN4RL2, RTP2, RXFP1, RXFP2, RXFP3, S100A12, S100A8, SACK1B, SALL1, SALL3, SALL4, SAMD8, SATB2, SAXO1, SAXO2, SBK2, SBK3, SC5D, SCG2, SCGN, SCIN, SCML2, SCN10A, SCN1A, SCN2A, SCN3B, SCN7A, SCNN1G, SDR9C7, SDSL, SEC16B, SEL1L2, SELENBP1, SEMA3A, SEMA3D, SEMA3E, SEMA5B, SEPTIN14, SERPINA6, SERPINA9, SERPINB1, SERPINB11, SERPINB12, SERPINB13, SERPINI1, SERTAD4, SFRP2, SFTPC, SFTPD, SGCD, SGCG, SGCZ, SGPP1, SH2D4B, SH2D5, SH3BGRL, SH3GL2, SH3GL3, SH3TC2, SH3YL1, SHC3, SHISA6, SHISA9, SHISAL1, SHISAL2B, SIGLEC15, SIM1, SIX1, SIX2, SIX4, SIX6, SLC10A2, SLC10A4, SLC13A1, SLC13A5, SLC16A12, SLC17A1, SLC17A2, SLC17A8, SLC18A3, SLC1A1, SLC1A6, SLC22A11, SLC22A12, SLC22A14, SLC22A16, SLC22A6, SLC22A8, SLC22A9, SLC24A4, SLC24A5, SLC25A16, SLC25A31, SLC25A37, SLC26A7, SLC27A2, SLC28A1, SLC28A3, SLC2A4, SLC30A10, SLC34A1, SLC34A2, SLC35A3, SLC35B3, SLC35F1, SLC35F4, SLC36A3, SLC38A3, SLC38A4, SLC38A6, SLC44A5, SLC47A1, SLC4A4, SLC52A3, SLC5A1, SLC5A12, SLC5A7, SLC6A1, SLC6A11, SLC6A15, SLC6A2, SLC6A3, SLC6A7, SLC7A2, SLC8A3, SLC9A3, SLC9A4, SLC9C1, SLC9C2, SLCO1A2, SLCO1C1, SLIT2, SLITRK3, SLITRK4, SLPI, SMAGP, SMOC2, SMPDL3A, SMTNL2, SNAI2, SNAP91, SNCG, SNTG1, SNTN, SNX10, SNX31, SORBS2, SORCS1, SOST, SOSTDC1, SOWAHA, SOX10, SOX17, SOX21, SOX9, SP5, SP8, SPA17, SPACA1, SPACA4, SPAM1, SPATA17, SPATA20, SPATS1, SPEM2, SPHK1, SPHKAP, SPIN4, SPINK5, SPINK7, SPMIP2, SPMIP4, SPMIP5, SPMIP7, SPMIP8, SPOCK3, SPON2, SPP2, SPRY4, SRD5A2, SRMS, SRPX2, SRRM4, SST, SSTR1, SSUH2, ST6GAL2, ST6GALNAC2, ST6GALNAC3, ST6GALNAC5, ST8SIA2, ST8SIA3, STAC2, STAM2, STEAP2, STK17B, STK32A, STK32B, STK33, STMN4, STMND1, STX12, STX1A, STX1B, SULT1B1, SULT1C2, SULT1C3, SULT1C4, SULT2B1, SUN3, SUV39H2, SV2B, SVOP, SYNC, SYNDIG1, SYNPR, SYPL2, SYT1, SYT10, SYT12, SYT14, SYT5, SYT7, SYT9, TAAR1, TACR2, TAFA4, TAMALIN, TAS2R38, TAS2R39, TAS2R40, TAS2R5, TAT, TBATA, TBPL2, TBR1, TBX15, TBX2, TBX22, TBX3, TBX4, TBX5, TCF15, TCF21, TCF7L2, TEKT1, TEKT3, TENT5B, TERB2, TESK2, TEX26, TEX36, TFAP2A, TFF2, TFF3, TFPI, TGFA, TGM2, TGM6, TH, THAP5, THBS2, THPO, THRSP, THTPA, THY1, TIMP4, TINAG, TIPE3, TJP3, TLCD3B, TLL1, TLR5, TM4SF4, TM6SF2, TMC3, TMCO5A, TMEM100, TMEM108, TMEM125, TMEM132C, TMEM174, TMEM176B, TMEM179, TMEM200A, TMEM212, TMEM215, TMEM239, TMEM240, TMEM252, TMEM255B, TMEM266, TMEM38B, TMEM61, TMEM68, TMEM98, TMIGD1, TMPRSS11A, TMPRSS11B, TMPRSS11D, TMPRSS11E, TMPRSS11F, TMPRSS12, TMPRSS3, TMPRSS4, TMPRSS7, TNFRSF11B, TNFRSF19, TNNI1, TNNT1, TNNT3, TNP2, TPBG, TPBGL, TPD52L1, TPGS2, TPH1, TRABD2B, TRDN, TRHR, TRIL, TRIM2, TRIM42, TRIM60, TRIM67, TRIML1, TRPA1, TRPC4, TRPC5, TRPC7, TRPM8, TRPV6, TSHR, TSKU, TSPAN10, TSPAN19, TSSK6, TTC22, TTC32, TTC6, TTPA, TULP1, TWF1, TYR, UBE2B, UBE2D1, UBE2U, UBE2V2, UBQLN3, UCHL1, UCMA, UGT3A2, UGT8, UNC13A, UNC5CL, UNC5D, UNC79, UNC80, UPK1B, UPK2, USH1C, USH1G, VASH1, VAT1L, VCAM1, VEGFD, VGLL3, VIP, VIPR2, VRTN, VSIG8, VSTM5, VWA5B1, VWDE, WFDC2, WFDC5, WFDC8, WFIKKN2, WFS1, WIF1, WNT16, WNT3, WNT3A, WNT5A, WNT6, WNT7A, WNT8A, WNT9B, WT1, XCR1, XIAP, XIRP1, XIRP2, XKR7, YBX2, ZAR1L, ZBED2, ZC2HC1A, ZC2HC1B, ZDBF2, ZDHHC20, ZDHHC22, ZFHX4, ZFPM2, ZIC4, ZMAT4, ZNF366, ZNF385B, ZNF385D, ZNF541, ZNF648, ZNF704, ZNF804A, ZP4, ZPLD1, ZRANB2, ZSWIM2

Column: mmc2.xlsx-TableS1-Unnamed_1
Caption: uninfected controls. Among different sets of DEGs identified over time in females and males (**Tables S1**)  Table S1. Female ferrets: Differentially expression genes, related to Figure 2
Genes (81): ABTB3, ACAA2, ACP3, ADCY5, ADGRG1, ADGRG3, ALOX5, ANXA3, ATP9A, BCHE, BCL2, BDH1, BOC, C3, CA4, CAND2, CAVIN1, CCS, CD177, CEBPE, CHI3L1, CHIT1, CKAP4, CLIC5, COBL, CP, CRISP3, CUEDC1, CYP2S1, DCHS1, DOK4, EFR3B, EPX, ERBB3, ERG, FZD2, GPC1, GPT2, GZMA, HK3, HTRA1, IL13RA2, IL38, INHBA, ITGA3, JAKMIP2, JDP2, KAZN, KBTBD7, KCNC4, KLHL13, LCN2, LRIG1, LTF, MMP8, NCKAP5, NHSL2, NXN, PADI4, PDE2A, PFKFB4, PGLYRP1, PHACTR3, PIF1, PLA2G2C, PROM2, PTH1R, RFLNB, RHOB, S100A12, S100A8, SELENBP1, SERPINB1, SFRP2, TESK2, TGM2, THY1, TLR5, TSPAN10, WFS1, ZNF366

Column: mmc2.xlsx-TableS1-Unnamed_2
Caption: uninfected controls. Among different sets of DEGs identified over time in females and males (**Tables S1**)  Table S1. Female ferrets: Differentially expression genes, related to Figure 2
Genes (1716): A3GALT2, A4GNT, AADACL2, AADACL4, AASS, ABCA9, ABCB5, ABCD2, ABRA, ACADL, ACCSL, ACER1, ACER3, ACMSD, ACP4, ACSM1, ACSM5, ACTA1, ACTG2, ADAD2, ADAM20, ADAM23, ADAM30, ADAMDEC1, ADAMTS15, ADAMTS16, ADAMTS19, ADAMTS20, ADAMTS3, ADAMTS5, ADAMTS7, ADAMTS8, ADAMTSL2, ADCY8, ADGRA1, ADGRB3, ADGRF4, ADGRG2, ADGRG4, ADM, ADORA1, ADRA2A, ADRA2B, AFM, AFP, AGBL1, AGMO, AGR2, AGTR1, AGTR2, AK5, AKAP4, AKR1D1, ALDH1B1, ALDH1L1, ALDH8A1, ALK, ALOX12B, ALOX15B, AMBN, AMELX, AMTN, ANGPT1, ANGPTL3, ANGPTL8, ANHX, ANKEF1, ANKRD1, ANKRD33, ANKRD60, ANO1, ANO2, ANO3, ANO4, ANO5, ANXA10, AOC1, AOX1, AP3B2, AP4S1, AP5M1, APOA4, APOA5, APOB, APOBEC2, APOC3, APOD, AQP2, AQP4, AQP5, AQP6, ARHGAP11A, ARHGAP36, ARL13A, ARL14EPL, ARL5B, ARPP19, ARPP21, ARR3, ARSH, ART1, ART3, ARTN, ASB4, ASB5, ASGR1, ASIC2, ASIC5, ASIP, ASPDH, ASPN, ASTL, ASTN1, ASXL3, ATCAY, ATF7IP2, ATP12A, ATP13A4, ATP1A2, ATP1B2, ATP2B2, ATP4A, ATP6V1B1, ATP6V1E2, AWAT1, B3GALT5, B3GALT9, B3GAT1, B4GALNT1, BANF2, BARHL1, BARX1, BBOX1, BCAN, BDKRB1, BDNF, BEAN1, BEGAIN, BEST3, BFSP1, BHMT, BICC1, BIRC7, BMP10, BMP5, BNC1, BPIFA1, BPIFA3, BPIFB1, BPIFB4, BRDT, BRINP1, BRINP3, BSND, BTBD16, BTC, C10orf71, C11orf87, C14orf39, C15orf61, C16orf78, C16orf86, C17orf78, C18orf54, C19orf67, C1D, C1QL4, C1QTNF1, C1QTNF2, C1QTNF7, C1S, C22orf23, C2CD4C, C2orf80, C4orf51, C6, C6orf118, C6orf58, C8B, C8orf34, C8orf48, C9orf152, C9orf50, CA1, CA10, CA14, CA3, CACNA1E, CACNA1S, CACNG4, CACNG7, CACNG8, CALB1, CALCB, CALHM3, CALHM5, CALML5, CALN1, CAMK2N2, CAPN13, CAPN9, CARTPT, CASP14, CASQ1, CATSPER1, CATSPER4, CATSPERB, CAV3, CAVIN4, CBFA2T3, CBLL1, CBLN4, CC2D2A, CCBE1, CCDC175, CCDC178, CCDC38, CCDC42, CCDC60, CCDC68, CCIN, CCL13, CCL19, CCL2, CCL20, CCL7, CCN2, CCN4, CCN5, CCR10, CD109, CD180, CD207, CD36, CDCA7, CDCP1, CDH10, CDH13, CDH15, CDH18, CDH19, CDH22, CDH4, CDH6, CDH7, CDH8, CDH9, CDK15, CDKL1, CDNF, CDS1, CDSN, CELF4, CELF5, CENPK, CERKL, CERS3, CES3, CES5A, CFAP107, CFAP144, CFAP161, CFAP221, CFAP65, CFAP77, CH25H, CHADL, CHAT, CHRD, CHRM1, CHRM2, CHRNA1, CHRNA2, CHRNA6, CHRNB2, CHRNB3, CHRNB4, CHRND, CHST4, CHST8, CHSY3, CIB4, CIDEC, CILP2, CIMAP1A, CIMAP1C, CIMIP1, CIMIP2C, CIMIP4, CIMIP6, CIMIP7, CLCA4, CLDN10, CLDN16, CLDN18, CLDN2, CLDN20, CLDN3, CLDN8, CLDN9, CLEC14A, CLEC3A, CLRN2, CLUL1, CLVS2, CLXN, CMKLR2, CMTM8, CNFN, CNGA1, CNGA2, CNGA4, CNGB3, CNIH1, CNKSR2, CNR1, CNRIP1, CNTN2, CNTN3, CNTN6, COL11A1, COL12A1, COL19A1, COL22A1, COL24A1, COL25A1, COL26A1, COL4A5, COL4A6, COL6A3, COL6A5, COL8A1, COL9A1, COLEC10, COLEC12, COX7B2, CPA1, CPA3, CPA6, CPB1, CPE, CPNE4, CPNE6, CPS1, CPSF4L, CPXM2, CRABP1, CRABP2, CRB2, CREB3L3, CREG2, CRH, CRIPTO, CRNN, CROCC2, CRYBA2, CRYBB3, CSDC2, CSMD3, CSRP3, CTRC, CTXN1, CXorf58, CYGB, CYP1B1, CYP24A1, CYP2W1, CYP4X1, CYP7B1, CYP8B1, CYTL1, DAB1, DAO, DAW1, DBH, DBX2, DCC, DCDC2, DCDC2C, DCHS2, DCK, DCT, DCUN1D1, DCX, DDAH1, DDI1, DDIT4L, DDX4, DEFB123, DEGS2, DEMA1, DENND6A, DEPDC1, DGAT2L6, DGKB, DHRS2, DHRS7C, DIRAS1, DISP3, DKK2, DKK4, DLGAP2, DLGAP5, DLK1, DLX2, DLX4, DLX5, DLX6, DMBX1, DMGDH, DMP1, DMRT2, DMRTA1, DMRTA2, DNA2, DNAAF19, DNAAF6, DNAH8, DNAI1, DNAI2, DNAJB14, DNAJB9, DNAJC22, DNALI1, DOK6, DOK7, DORIP1, DPEP3, DPP10, DPP6, DPY19L2, DPY19L4, DPYSL4, DRAXIN, DRC11, DRC11L, DRC12, DRC2, DRD1, DRD3, DRGX, DSC2, DSC3, DSG1, DSG3, DSG4, DTWD1, DUOX1, DUOXA1, DUOXA2, DUSP9, DYDC1, DYDC2, DYNLT4, DYNLT5, EAF2, EBF2, EBPL, ECEL1, ECT2, EDIL3, EDN2, EDNRB, EFCAB10, EFCAB6, EFEMP1, EFHD1, EGFLAM, EGFR, EGR1, EGR4, EIF1B, ELAVL2, ELAVL3, ELAVL4, EMCN, EMID1, EMILIN3, EMP2, EMX1, EMX2, EN2, ENAM, ENO4, ENPEP, ENPP7, ENTPD3, ENTREP1, ENTREP2, EPB41L4B, EPGN, EPHA3, EPHA4, EPHA5, EPHA6, EPHA7, EPHB1, EPYC, EQTN, ERC2, EREG, ERFE, ESRRB, ESRRG, ETNPPL, EVC, EVC2, EXOC1L, EXPH5, EYA1, EYA4, F11, F3, FA2H, FABP7, FAIM2, FAM110D, FAM124A, FAM135B, FAM163B, FAM169A, FAM177B, FAM180A, FAM184B, FAM194C, FAM216B, FAM217A, FAM3D, FAM50B, FAM78B, FAM81B, FANK1, FASTKD1, FAT4, FAXC, FBP2, FBXO16, FBXO39, FCER1G, FFAR4, FGA, FGB, FGF1, FGF14, FGF16, FGF20, FGF22, FGF5, FGFBP3, FGG, FHL5, FIGLA, FIGN, FIGNL2, FKBP10, FKBP6, FLRT2, FLRT3, FMO1, FMO3, FMOD, FNDC11, FOSB, FOXA1, FOXA2, FOXA3, FOXB1, FOXC2, FOXF1, FOXF2, FOXG1, FOXI1, FOXI2, FOXJ1, FOXL1, FOXN1, FOXN2, FOXN4, FOXO6, FOXQ1, FPR2, FRMD3, FRMPD1, FRMPD2, FRRS1L, FRZB, FSHR, FYB2, G6PC1, GABRA1, GABRA3, GABRB1, GABRB2, GABRB3, GABRE, GABRG2, GABRP, GABRR1, GABRR2, GAL3ST1, GAL3ST3, GALNT14, GALNT16, GALNT17, GAP43, GARIN1B, GARIN2, GAST, GATA4, GBA3, GC, GDAP1, GDF10, GDF5, GDF6, GDF7, GFAP, GFRA2, GFRA4, GFY, GHITM, GHR, GHRHR, GHSR, GJA3, GJB1, GJB2, GJB5, GJB6, GKN1, GKN2, GLB1L, GLI2, GLIPR1L2, GLIS3, GLP2R, GLRB, GLT8D2, GNAT3, GNG8, GOLT1B, GP5, GPR142, GPR149, GPR150, GPR151, GPR158, GPR160, GPR173, GPR18, GPR20, GPR37L1, GPR45, GPR63, GPR82, GPR83, GPR85, GPRC5D, GPRC6A, GPX6, GPX8, GREM1, GREM2, GRHL3, GRIA1, GRIA2, GRID1, GRID2, GRIK2, GRIK3, GRIN1, GRIN2A, GRIN2C, GRIN3A, GRM3, GRM5, GRM6, GRM7, GRM8, GRP, GSC, GSG1, GSX2, GUCA1B, GUCY1A2, GUCY2D, GYG2, HABP2, HACD1, HACD2, HAND1, HAND2, HAO1, HAPLN3, HAS2, HCN2, HCN4, HCRTR2, HDIP1, HEBP2, HEPACAM, HES2, HES3, HFM1, HGFAC, HHIP, HHIPL2, HHLA1, HLA-DPA1, HMCN2, HMGCLL1, HMGCS2, HMX2, HMX3, HNF4A, HNF4G, HORMAD2, HOXA2, HOXA4, HOXB2, HOXB8, HOXC5, HOXC9, HOXD3, HOXD4, HOXD9, HPGD, HPGDS, HPSE2, HS3ST5, HSD17B14, HSD17B2, HSD17B3, HSPA12A, HSPB3, HSPB7, HSPB8, HTR1B, HTR1E, HTR1F, HTR4, HTRA3, HYAL4, IAPP, IFNB1, IFNE, IFNG, IFNK, IGF2BP2, IGFALS, IGFBP2, IGFBP5, IGSF21, IGSF9B, IHH, IHO1, IL17A, IL17B, IL17C, IL1RAPL1, IL20, IL21, IL22, IL22RA2, IL31RA, IL33, IL36R, IL4, IL9, IL9R, IMMP1L, IMPG1, INA, INAVA, INSM2, INSYN2A, IQCF2, IRGC, IRS4, IRX1, IRX2, IRX3, IRX4, IRX5, IRX6, ISL1, ISL2, ITGA11, ITGB6, ITGBL1, ITIH3, ITIH5, ITPRID1, IYD, IZUMO1R, JHY, JPH4, KATNAL2, KBTBD13, KCNA1, KCNA4, KCNA5, KCNA6, KCNC1, KCNC2, KCND2, KCND3, KCNE4, KCNG1, KCNH5, KCNH6, KCNH7, KCNH8, KCNIP1, KCNIP4, KCNJ3, KCNJ4, KCNJ8, KCNK1, KCNK10, KCNK16, KCNK17, KCNK3, KCNK4, KCNK9, KCNQ3, KCNT2, KCNU1, KDM4D, KERA, KHDRBS2, KIAA0408, KIAA1614, KIAA1755, KIF6, KIRREL2, KLF8, KLHDC7A, KLHDC8A, KLHL23, KLHL30, KLHL33, KLHL34, KLHL4, KLK11, KLK4, KLK6, KNDC1, KNG1, KRAS, KREMEN2, KRT16, KRT24, KRT32, KRT35, KRT36, KRT4, KRT72, KRT77, KRT79, KRT82, KRT84, KRT85, LALBA, LAMA5, LAMC2, LAMC3, LBP, LCN1, LCN15, LDLRAD1, LEP, LEPROT, LGI1, LGI2, LGI4, LGR6, LHCGR, LHFPL1, LHFPL5, LHX1, LHX2, LHX6, LIM2, LINGO1, LINGO2, LIPC, LIPI, LMNTD1, LMO1, LMO3, LMOD1, LMOD2, LMX1A, LNP1, LNX1, LOX, LOXL1, LRAT, LRATD1, LRCH2, LRFN5, LRP1B, LRRC10B, LRRC14B, LRRC15, LRRC17, LRRC19, LRRC26, LRRC38, LRRC39, LRRC49, LRRC4C, LRRC53, LRRC7, LRRC74A, LRRIQ3, LRRIQ4, LRRTM1, LRRTM3, LRRTM4, LRTM1, LSAMP, LTB4R, LUM, LY96, LYG1, LYG2, LYNX1, LYPD6, LZTS1, MACC1, MAFB, MAGEL2, MAL, MAL2, MALL, MALRD1, MANEA, MAP1LC3C, MAP3K19, MAPK10, MARVELD3, MAT1A, MATN1, MCHR1, MDFI, MDGA2, MEGF10, MEIG1, MEIOB, MEIS2, MEX3B, MFAP5, MID1, MIGA1, MINAR1, MINDY4B, MIOX, MIPOL1, MITD1, MKX, MLIP, MLPH, MMD2, MME, MMP15, MMP16, MMP21, MMP23B, MMP24, MNS1, MOB1B, MOB4, MPPED1, MRAP2, MRGPRD, MRGPRG, MRO, MROH2B, MROH9, MS4A2, MSGN1, MSH4, MSI1, MST1R, MSX2, MT4, MTCL1, MTHFD2L, MTUS2, MUC15, MUSK, MXRA5, MYH1, MYH13, MYH8, MYMK, MYO3B, MYO7B, MYOCD, MYPN, MYT1L, NAALADL2, NALCN, NANOS3, NAV3, NDNF, NDP, NDST3, NDST4, NECAB1, NECTIN4, NEFL, NELL1, NEURL1, NEURL1B, NEUROD1, NFATC4, NFIB, NGF, NID2, NINJ2, NIPAL2, NKAIN1, NKAIN2, NKX2-1, NKX2-2, NKX2-5, NKX2-8, NKX6-1, NLGN1, NLGN2, NLRP13, NNMT, NOBOX, NODAL, NOL4, NOS1, NOVA1, NOVA2, NOX4, NOX5, NPAS3, NPFFR1, NPFFR2, NPHS1, NPPA, NPPB, NPR3, NPTX2, NPY, NPY2R, NPY5R, NR0B1, NR1H4, NR2F2, NR5A2, NRCAM, NRG1, NRIP3, NRK, NRN1, NRSN1, NRSN2, NSG2, NSUN7, NT5C1A, NT5C3A, NTF3, NTN3, NTNG1, NTRK2, NTRK3, NWD1, NWD2, NYAP2, OCA2, ODF1, OGN, OLFM4, OLFML1, OPCML, OPN5, OPRK1, OPTC, OR11H4, OR11H7, OR1G1, OR1J1, OR1K1, OR2T27, OR3A1, OR4B1, OR4D9, OR51B2, OR52E4, OR5AP2, OR5AU1, OR5B21, OR6Q1, OR7C2, ORC4, OTC, OTOL1, OTOP3, OTP, OTUD6A, OTX1, OTX2, OVCH2, OVOL1, OVOL2, OVOL3, OXGR1, OXTR, P2RX6, P2RY12, P3H2, PAK5, PALMD, PAMR1, PAPPA, PAPPA2, PAX1, PAX3, PAX6, PAX7, PAX9, PBK, PBLD, PCDH10, PCDH17, PCDH8, PCDH9, PCK1, PCP2, PCP4, PDE10A, PDE1A, PDE1C, PDE6A, PDE6B, PDE6C, PDE7B, PDGFRA, PDILT, PDYN, PDZRN4, PERP, PGBD5, PGC, PGR, PHF21B, PHYHIPL, PI15, PI3, PIERCE1, PIGF, PIMREG, PIP, PIP4P2, PITX1, PITX2, PITX3, PIWIL1, PIWIL3, PKDCC, PKP1, PLA2G1B, PLA2G2D, PLA2G2E, PLA2G4D, PLA2G4E, PLAC1, PLAC8L1, PLAC9, PLCH1, PLCH2, PLCXD3, PLD5, PLIN5, PLK2, PLLP, PLOD2, PLP1, PLPP2, PLPP4, PLPPR1, PLPPR4, PMP2, PNLIPRP1, PNLIPRP3, POF1B, PON1, POPDC1, POU2AF2, POU3F2, POU6F2, PPP1R17, PPP1R1A, PPP1R1C, PPP1R36, PPP1R3A, PPP1R3C, PPP2CB, PPP2R2B, PPY, PRDM16, PRDM5, PRDM6, PRELP, PRICKLE2, PRIMA1, PRKAA2, PRKAG3, PRKG2, PRL, PRLHR, PRLR, PRND, PROC, PROK1, PROKR1, PROKR2, PRR11, PRR16, PRRG3, PRRG4, PRRX1, PRSS16, PRSS35, PRSS38, PRSS48, PRTFDC1, PRTG, PRUNE2, PRXL2C, PSD3, PSKH2, PSMA8, PSMB11, PTGFR, PTGIS, PTH2R, PTPN20, PTPN3, PTPRG, PTX3, PWWP3B, QRFPR, RAB17, RAB25, RAB8B, RAD51AP2, RADX, RALYL, RAMP3, RAPGEFL1, RASD2, RASGRF1, RASSF10, RASSF6, RAX, RBBP8NL, RBFOX1, RBM38, RBM44, REEP3, RELN, REN, RERG, RERGL, RFC4, RFX4, RFX6, RFX8, RGL3, RGMA, RGS13, RGS18, RGS4, RGS5, RGS7, RGS9BP, RGSL1, RHAG, RHBG, RIMBP2, RIMS1, RIMS2, RIOK3, RIPK4, RIPPLY1, RIT2, RMDN1, RNF128, RNF138, RNF180, RNF182, RNF222, ROBO2, ROBO3, RP1, RPS6KA6, RSPO1, RSPO3, RSPO4, RTBDN, RTL4, RTN1, RTN4RL2, RTP2, RXFP1, RXFP2, RXFP3, SACK1B, SALL1, SALL3, SALL4, SAMD8, SATB2, SAXO1, SAXO2, SBK2, SBK3, SC5D, SCG2, SCGN, SCIN, SCML2, SCN10A, SCN1A, SCN2A, SCN3B, SCN7A, SCNN1G, SDR9C7, SDSL, SEC16B, SEL1L2, SEMA3A, SEMA3D, SEMA3E, SEMA5B, SEPTIN14, SERPINA6, SERPINA9, SERPINB11, SERPINB12, SERPINB13, SERPINI1, SERTAD4, SFTPC, SFTPD, SGCD, SGCG, SGCZ, SGPP1, SH2D4B, SH2D5, SH3BGRL, SH3GL2, SH3GL3, SH3TC2, SH3YL1, SHC3, SHISA6, SHISA9, SHISAL1, SHISAL2B, SIGLEC15, SIM1, SIX1, SIX2, SIX4, SIX6, SLC10A2, SLC10A4, SLC13A1, SLC13A5, SLC16A12, SLC17A1, SLC17A2, SLC17A8, SLC18A3, SLC1A1, SLC1A6, SLC22A11, SLC22A12, SLC22A14, SLC22A16, SLC22A6, SLC22A8, SLC22A9, SLC24A4, SLC24A5, SLC25A16, SLC25A31, SLC25A37, SLC26A7, SLC27A2, SLC28A1, SLC28A3, SLC2A4, SLC30A10, SLC34A1, SLC34A2, SLC35A3, SLC35B3, SLC35F1, SLC35F4, SLC36A3, SLC38A3, SLC38A4, SLC38A6, SLC44A5, SLC47A1, SLC4A4, SLC52A3, SLC5A1, SLC5A12, SLC5A7, SLC6A1, SLC6A11, SLC6A15, SLC6A2, SLC6A3, SLC6A7, SLC7A2, SLC8A3, SLC9A3, SLC9A4, SLC9C1, SLC9C2, SLCO1A2, SLCO1C1, SLIT2, SLITRK3, SLITRK4, SLPI, SMAGP, SMOC2, SMPDL3A, SMTNL2, SNAI2, SNAP91, SNCG, SNTG1, SNTN, SNX10, SNX31, SORBS2, SORCS1, SOST, SOSTDC1, SOWAHA, SOX10, SOX17, SOX21, SOX9, SP5, SP8, SPA17, SPACA1, SPACA4, SPAM1, SPATA17, SPATA20, SPATS1, SPEM2, SPHK1, SPHKAP, SPIN4, SPINK5, SPINK7, SPMIP2, SPMIP4, SPMIP5, SPMIP7, SPMIP8, SPOCK3, SPON2, SPP2, SPRY4, SRD5A2, SRMS, SRPX2, SRRM4, SST, SSTR1, SSUH2, ST6GAL2, ST6GALNAC2, ST6GALNAC3, ST6GALNAC5, ST8SIA2, ST8SIA3, STAC2, STAM2, STEAP2, STK17B, STK32A, STK32B, STK33, STMN4, STMND1, STX12, STX1A, STX1B, SULT1B1, SULT1C2, SULT1C3, SULT1C4, SULT2B1, SUN3, SUV39H2, SV2B, SVOP, SYNC, SYNDIG1, SYNPR, SYPL2, SYT1, SYT10, SYT12, SYT14, SYT5, SYT7, SYT9, TAAR1, TACR2, TAFA4, TAMALIN, TAS2R38, TAS2R39, TAS2R40, TAS2R5, TAT, TBATA, TBPL2, TBR1, TBX15, TBX2, TBX22, TBX3, TBX4, TBX5, TCF15, TCF21, TCF7L2, TEKT1, TEKT3, TENT5B, TERB2, TEX26, TEX36, TFAP2A, TFF2, TFF3, TFPI, TGFA, TGM6, TH, THAP5, THBS2, THPO, THRSP, THTPA, TIMP4, TINAG, TIPE3, TJP3, TLCD3B, TLL1, TM4SF4, TM6SF2, TMC3, TMCO5A, TMEM100, TMEM108, TMEM125, TMEM132C, TMEM174, TMEM176B, TMEM179, TMEM200A, TMEM212, TMEM215, TMEM239, TMEM240, TMEM252, TMEM255B, TMEM266, TMEM38B, TMEM61, TMEM68, TMEM98, TMIGD1, TMPRSS11A, TMPRSS11B, TMPRSS11D, TMPRSS11E, TMPRSS11F, TMPRSS12, TMPRSS3, TMPRSS4, TMPRSS7, TNFRSF11B, TNFRSF19, TNNI1, TNNT1, TNNT3, TNP2, TPBG, TPBGL, TPD52L1, TPGS2, TPH1, TRABD2B, TRDN, TRHR, TRIL, TRIM2, TRIM42, TRIM60, TRIM67, TRIML1, TRPA1, TRPC4, TRPC5, TRPC7, TRPM8, TRPV6, TSHR, TSKU, TSPAN19, TSSK6, TTC22, TTC32, TTC6, TTPA, TULP1, TWF1, TYR, UBE2B, UBE2D1, UBE2U, UBE2V2, UBQLN3, UCHL1, UCMA, UGT3A2, UGT8, UNC13A, UNC5CL, UNC5D, UNC79, UNC80, UPK1B, UPK2, USH1C, USH1G, VASH1, VAT1L, VCAM1, VEGFD, VGLL3, VIP, VIPR2, VRTN, VSIG8, VSTM5, VWA5B1, VWDE, WFDC2, WFDC5, WFDC8, WFIKKN2, WIF1, WNT16, WNT3, WNT3A, WNT5A, WNT6, WNT7A, WNT8A, WNT9B, WT1, XCR1, XIAP, XIRP1, XIRP2, XKR7, YBX2, ZAR1L, ZBED2, ZC2HC1A, ZC2HC1B, ZDBF2, ZDHHC20, ZDHHC22, ZFHX4, ZFPM2, ZIC4, ZMAT4, ZNF385B, ZNF385D, ZNF541, ZNF648, ZNF704, ZNF804A, ZP4, ZPLD1, ZRANB2, ZSWIM2
